Paper: PMC6482314
Gene lists read by software from the paper's tables and supplementary files (Rummagene). Names were converted to human gene symbols, whatever the organism studied; row order is not kept.

Column: main.nxml--Gene_symbol
Caption: Table showing the significantly (P-value = 0.05; min. fold-change of 2) regulated proteins under the influence of the Mg extracts (Mg-10Gd, Mg-2Ag and Pure-Mg). Data express the fold change of expression (as log10) based on the mean values of the biological replicates normalised to the control. For proteins that were not found in either group, no fold change could be determined. A log10-fold change of > 1 or < -1 was assumed in that case, reflecting an increase or decrease in protein intensity of more than 10-fold. Official protein names and symbols (Uniprot-HGNC) as well as synonyms (in grey) are listedMg-2AgAPODPLGC4BPAIGHG1IGHA1CPIGKCGCC3IGHMPON1APOA4TNCAPOESAA4APOMTTRAPOA2HPXIGHG2HPRAPOC3NID2A1BGITIH1KNG1AEBP1PLIN2APOL1TINAGL1GPX3C1QCORM2APOC1F12SERPINC1HTRA1APCSICAM1SERPINA3SERPINE2REXO2MLECGPLD1PGRMC1VTNSERPINA1FAM129BANGPTL4TARDBPFBN1PTGS2LCATAPOBQARSSFXN3APOA1ALBHPTFTGFBISOD2ANPEPCOL4A2FN1HSPG2UQCRC1UQCRC2A2MSTOML2GSNCOL6A3ERO1ACOL6A2VDAC1PHBITGAVPHB2HEXBDNAJB11FHATP5C1ECH1DLSTATP5OHIST1H2BLCOL6A1ACAA2MDH2ATP5BHIST1H4ACHMP4BHIST2H2BEITGA2NT5EBASP1GOT2GLUD1KRT9MAP9CRYABTMED9NUCB1SSR4HIST1H2AJLAMP1PGK1HLA-AHSPE1PYCR1PSMD14NONOHMGA1TMED10FAPP4HA1C1QBPERLIN2SSR1TMOD3PLOD2MVPTHBS1HSPD1IKBIPATP5A1ATP5F1ATL3BSGAPMAPH2AFYPLOD1COX4I1DARSITGA5EIF2S2BLMHFKBP1ASERBP1YBX3AKAP12YWHAESTIP1ZYXDBIMYL9KRT7LGALS3CALM1MTPNTPM4YWHAZMDH1MAP4PARK7CSRP1ACTN4PPA1AFPAHNAKPLS3GARSFLNCRNH1CAPN2PDLIM3RPL10ASLC3A2CALD1GDI2LDHBFLNABCAT1AARSPGM1CSRTN4EIF3DIPO5FERMT2PRDX6NARSTXNRD1EZRTXNTUFMCDC37KRT8KRT18EIF3CSRMPTX3COL1A1PAWRLIMA1TAGLNPDCD5EHD2HARSPEBP1LASP1PDLIM5CTNNA1TPD52L2HSPB6EIF4G1LMO7RRBP1TXNDC17TBCAPSAT1ASNSGLSCNN1KRT19HBA1TMED7GDI1ALDH18A1CSTBALDH1L2YWHABLTFCAPN1LXNFHL1NEXNORM1SRSF6KTN1PGLSARL1PPP1R12ASYNPO2GLRX3NSFL1CCIRBPHNRNPDLPCK2DESSYNE1S100A9UBE2N
Genes (236): A1BG A2M AARS1 ACAA2 ACTN4 AEBP1 AFP AHNAK AKAP12 ALB ALDH18A1 ALDH1L2 ANGPTL4 ANPEP APCS APMAP APOA1 APOA2 APOA4 APOB APOC1 APOC3 APOD APOE APOL1 APOM ARL1 ASNS ATL3 ATP5F1A ATP5F1B ATP5F1C ATP5PB ATP5PO BASP1 BCAT1 BLMH BSG C1QBP C1QC C3 C4BPA CALD1 CALM1 CAPN1 CAPN2 CDC37 CHMP4B CIRBP CNN1 COL1A1 COL4A2 COL6A1 COL6A2 COL6A3 COX4I1 CP CRYAB CS CSRP1 CSTB CTNNA1 DARS1 DBI DES DLST DNAJB11 ECH1 EHD2 EIF2S2 EIF3C EIF3D EIF4G1 ERLIN2 ERO1A EZR F12 FAP FBN1 FERMT2 FH FHL1 FKBP1A FLNA FLNC FN1 GC GDI1 GDI2 GLRX3 GLS GLUD1 GOT2 GPLD1 GPX3 GSN H2AC14 H2BC13 H2BC21 H4C1 HARS1 HBA1 HEXB HLA-A HMGA1 HNRNPDL HP HPR HPX HSPB6 HSPD1 HSPE1 HSPG2 HTRA1 ICAM1 IKBIP IPO5 ITGA2 ITGA5 ITGAV ITIH1 KNG1 KRT18 KRT19 KRT7 KRT8 KRT9 KTN1 LAMP1 LASP1 LCAT LDHB LGALS3 LIMA1 LMO7 LTF LXN MACROH2A1 MAP4 MAP9 MDH1 MDH2 MLEC MTPN MVP MYL9 NARS1 NEXN NIBAN2 NID2 NONO NSFL1C NT5E NUCB1 ORM1 ORM2 P4HA1 PARK7 PAWR PCK2 PDCD5 PDLIM3 PDLIM5 PEBP1 PGK1 PGLS PGM1 PGRMC1 PHB1 PHB2 PLG PLIN2 PLOD1 PLOD2 PLS3 PON1 PPA1 PPP1R12A PRDX6 PSAT1 PSMD14 PTGS2 PTX3 PYCR1 REXO2 RNH1 RPL10A RRBP1 RTN4 S100A9 SAA4 SERBP1 SERPINA1 SERPINA3 SERPINC1 SERPINE2 SFXN3 SLC3A2 SOD2 SRM SRSF6 SSR1 SSR4 STIP1 STOML2 SYNE1 SYNPO2 TAGLN TARDBP TBCA TF TGFBI THBS1 TINAGL1 TMED10 TMED7 TMED9 TMOD3 TNC TPD52L2 TPM4 TTR TUFM TXN TXNDC17 TXNRD1 UBE2N UQCRC1 UQCRC2 VDAC1 VTN YBX3 YWHAB YWHAE YWHAZ ZYX
